Paper: PMC8601874
Source: Rummagene, which extracts columns of genes from supplementary tables. Genes are given as human symbols even where the study used another organism, and not in the table's order.

Column: ECE3-11-16113-s001.xlsx-Table_S1-Unnamed_15
Caption: We investigated 47 specimens (Table **S1**)  Table S1‐S7  Click here for additional data file
Genes (6): KRT1, KRT10, KRT3, KRT4, KRT5, KRT7
